Paper: PMC7875018
Source: Rummagene, which extracts columns of genes from supplementary tables. Genes are given as human symbols even where the study used another organism, and not in the table's order.

Column: Table_1.docx-0-A
Caption: correlation of key genes in signal axis based on cBioportal database was summarized in **Table S1**  Click here for additional data file
Genes (6): CD248 GJA1 LAMA3 LAMC2 MAF TJP1

Column: Table_1.docx-0-B
Caption: correlation of key genes in signal axis based on cBioportal database was summarized in **Table S1**  Click here for additional data file
Genes (6): CD248 COL17A1 GJA1 LAMA3 LAMC2 TJP1
